Gene lists read by software from the paper's tables and supplementary files (Rummagene). Names were converted to human gene symbols, whatever the organism studied; row order is not kept.

Genes (98): ACTR2, AREG, ARFGEF3, ARPC3, ASAP2, ATP1B1, B3GNT5, B4GALT1, BIN1, CALB2, CAV1, CAV2, CCDC90B, CCNYL1, CD82, CDK6, CHAC1, CLDN4, CLIP4, COL9A2, COX7C, CSMD3, CYTH4, DCAF6, DSG2, DUSP5, EFNB2, EPOP, FAM234B, FAM3C, FGD6, FMNL3, HES4, HMGA2, IGF2, IL31RA, IRAK2, ITGA2, ITGA6, JDP2, KCNN4, KDM3A, KLHL4, LAMB3, LAMC2, LGR5, LIMK1, MAOA, MAP4K4, MET, MKX, MMP24, MRAS, MXD1, MYH15, MYORG, NADK2, NCOA3, NGFR, NPEPPS, NRAS, OPLAH, P2RY2, PAG1, PITPNB, PLAU, PLEK2, PLXNA1, PPFIA1, PRKAR2A, PRNP, PTK2B, PTPN12, RAP2B, RASA1, RGS7, RPS6KL1, SAMD12, SCFD1, SDC4, SERPINA1, SERTAD2, SH3KBP1, SLC20A1, SLC9A7, SLIT2, SMAD3, SORL1, ST8SIA4, STX1A, SYPL1, TGFA, THBD, TMCC3, TNS4, UBE2K, ZNF320, ZNF697
Column: 12964_2018_253_MOESM3_ESM.xlsx-3D_42A_42B_vs_3D_MDA-MB-231-Supplementary_Table_2A_Shared_genes_between_UT-SCC-42A_42B_and_MDA-MB-231_cells_grown_in_3D_collagen_I; 12964_2018_253_MOESM3_ESM.xlsx-3D_42A_42B_vs_3D_MDA-MB-231-Unnamed_1
Caption: to explore gene expression changes after PPFIA1 knockdown. The metastatic breast cancer cell line MDA-MB-2**3**  Table S2. A lists of shared genes from RNA-seq data comparisons between shPPFIA1 knockdown and shScr control cells from HNSCC and breast cancer. A: Shared genes between UT-SCC-42A/42B and MDA-MB-231 cells grown in 3D collagen I. B: Shared genes between UT-SCC-42A/42B grown in 3D and UT-SCC-24B cells grown in 2D cell culture. C: Shared genes between MDA-MB-231 grown in 3D and UT-SCC-24B cells grown in 2D cell culture. D: Shared genes in MDA-MB-231 and UT-SCC-42A/42B cells grown in 3D and UT-SCC-24B cells grown in 2D cell culture. (XLSX 22 kb)

Genes (57): ALOX5AP, ALPP, ANKRD22, ANTXR2, ARHGAP25, ATP6V1B1, BMAL2, CD44, CLEC7A, DUSP6, ELK3, FBN2, FEZ1, FST, GBP5, GPR176, HBEGF, HEPHL1, HMGA2, HS3ST1, IL1A, IL1B, ITGA2, ITGA5, LAMB3, LRIG1, MAL, MAP4K4, MET, MICAL2, MYH14, NFIA, NLRP3, OTUB2, PAQR5, PDIA5, PHLDA1, PLEK2, PPFIA1, PPP4R4, PXDN, SEC14L2, SERPINA1, SERPINB7, SERPINE1, SLC4A7, SLC9A7, SLIT2, ST3GAL5, TENM2, TGFA, TMEM154, TMPRSS11E, TMT1A, VEGFC, VIM, WNT4
Column: 12964_2018_253_MOESM3_ESM.xlsx-3D_42A_42B_vs_2D_24B-Supplementary_Table_2B_Shared_genes_between_UT-SCC-42A_42B_grown_in_3D_and_UT-SCC-24B_cells_grown_in_2D_cell_culture; 12964_2018_253_MOESM3_ESM.xlsx-3D_42A_42B_vs_2D_24B-Unnamed_1

Genes (26): ANXA6, CPM, EREG, ETV1, FOS, HMGA2, IL24, ITGA2, LAMB3, LAPTM5, LPXN, MAP4K4, MET, NT5E, PALM, PLEK2, PPFIA1, PPL, PRDM8, RHOB, SERPINA1, SLC9A7, SLIT2, TGFA, TGFBR2, TMC7
Column: 12964_2018_253_MOESM3_ESM.xlsx-3D_MDA-MB-231_vs_2D_24B-Unnamed_1

Genes (11): HMGA2, ITGA2, LAMB3, MAP4K4, MET, PLEK2, PPFIA1, SERPINA1, SLC9A7, SLIT2, TGFA
Column: 12964_2018_253_MOESM3_ESM.xlsx-All_shared-Supplementary_Table_2D_Shared_genes_in_MDA-MB-231_and_UT-SCC-42A_-42B_cells_grown_in_3D_and_in_UT-SCC-24B_cells_grown_in_2D_cell_culture; 12964_2018_253_MOESM3_ESM.xlsx-All_shared-Unnamed_1

Genes (535): AATF, ABCD1, ACSL5, ACTR1B, ACTR2, ADCK2, ADGRF1, ADIRF, AFAP1L1, AHRR, AIDA, AK5, AKR1C3, ALS2CL, AMMECR1, ANKRD30B, ANXA6, APCDD1L, APOBEC3F, APOBEC3G, APOLD1, AR, AREG, ARFGEF3, ARHGAP26, ARID4A, ARPC3, ARRB1, ARRDC3, ASAP2, ATAD1, ATL1, ATP13A3, ATP1A3, ATP1B1, ATP6V0A4, ATP8A1, ATP8B1, ATXN1, ATXN7L3B, B3GNT5, B4GALNT4, B4GALT1, B4GALT4, BAIAP2L1, BHLHE40, BHLHE41, BIN1, BIRC3, BMF, BMPER, BRSK2, BRWD3, C10orf67, C3orf18, C4BPB, CACUL1, CADPS2, CALB2, CALHM5, CASP4, CAV1, CAV2, CCDC69, CCDC90B, CCND2, CCNYL1, CCRL2, CD177, CD82, CDC50A, CDH3, CDK6, CDKN1B, CFP, CHAC1, CHD7, CHDH, CHMP2B, CHN1, CHRDL1, CLDN4, CLIP4, CLTCL1, CLU, CMKLR1, CMTM3, COL12A1, COL17A1, COL4A4, COL6A3, COL9A2, COX20, COX7C, CPEB2, CPM, CSF1, CSMD3, CSPG4, CST1, CST2, CST3, CST4, CTSF, CTSO, CXADR, CXCL1, CXCR4, CYP1B1, CYS1, CYTH4, DACH1, DCAF6, DDIT4L, DENND1B, DICER1, DIPK1B, DMRT2, DNAH12, DNPH1, DPP7, DRAM1, DSG2, DTNA, DUSP22, DUSP5, DZIP1, EBF4, EFEMP1, EFNB2, EFNB3, EGFL7, EHD1, EHMT2, EIF3J, EIF4E2, EIF4EBP2, ELL2, EMP1, EPOP, ERBB3, EREG, ERP44, ETV1, EVA1A, EVI2B, EXPH5, F2RL2, F2RL3, FADS3, FAM149A, FAM169A, FAM216A, FAM234B, FAM3C, FAM53A, FBLN1, FBXO17, FCGRT, FCHO2, FGD6, FGFBP3, FHL1, FKBP1A, FMNL3, FN1, FNIP2, FOS, FOSB, FRMD4B, FSIP2, FSTL3, FZD8, G0S2, GAA, GALNT10, GALNT7, GAS7, GBP1, GBP2, GCC2, GCNT2, GFRA1, GJA1, GLIS2, GLRX, GPR135, GPR68, GPR87, GPRC5C, GPX3, GREB1L, GRWD1, GSTP1, HERPUD1, HES2, HES4, HEYL, HHAT, HLA-C, HMGA2, HOOK2, HOXB9, HPCAL1, HSD11B1, HSH2D, HYCC2, HYI, ICAM4, ICAM5, IGF2, IGF2BP3, IGFBP3, IGFBP4, IGFBPL1, IKZF5, IL24, IL31RA, INTS14, IQCN, IRAK2, IRF1, ITGA10, ITGA2, ITGA6, JADE2, JDP2, KCNC4, KCNN4, KCTD16, KCTD3, KDM3A, KHDRBS1, KIF17, KISS1, KLHL4, KRAS, KREMEN2, KRT17, LAMA5, LAMB3, LAMC2, LAPTM5, LCTL, LGR5, LIMK1, LLGL2, LPXN, LRP3, LTBP1, LY96, MAN1B1, MAOA, MAP4K4, MAPK8IP1, MARCHF1, MBP, MEF2C, MEGF6, MELTF, MET, MFGE8, MGAT4B, MILR1, MINDY2, MKX, MMP16, MMP24, MOAP1, MORC4, MPP4, MPP7, MRAS, MSLN, MXD1, MYD88, MYH15, MYO1F, MYO7B, MYORG, MYPN, NADK2, NAMPT, NANOS1, NBPF3, NCF2, NCOA3, NECTIN3, NEDD9, NEK11, NEURL1B, NFATC2, NGFR, NNMT, NPEPPS, NQO1, NR3C1, NR4A2, NRAS, NRG2, NRP2, NT5E, NUP62CL, NUS1, OASL, OBSL1, OCRL, OPLAH, OXTR, P2RY2, PAG1, PALM, PAPPA, PCDH7, PCDH9, PDE1C, PDE4D, PDIA3, PECAM1, PER2, PER3, PFKL, PGGHG, PHETA1, PHGDH, PIEZO2, PIK3CB, PIP5KL1, PITPNB, PKDCC, PLAU, PLB1, PLBD1, PLEK2, PLEKHG3, PLK2, PLXNA1, PNMA8A, PPFIA1, PPFIA3, PPL, PPP1CB, PPP1R3G, PPP1R9A, PPP3R1, PPT1, PRDM8, PRDX2, PRELP, PRICKLE2, PRKACB, PRKAR1B, PRKAR2A, PRKCH, PRNP, PRR16, PRSS2, PSMB9, PTK2B, PTPN12, PTPN14, PTPRQ, PTPRU, PYCR1, QPCT, RAB15, RABL6, RAP1GAP2, RAP2B, RASA1, RASSF1, RBMS3, RCOR1, RCSD1, RGS17, RGS7, RGS9, RHOB, RHOBTB1, RHOJ, RHPN1, RMI1, RMND5A, RNF182, RNF187, RNF215, RNF38, RNF41, ROCK2, ROR1, RPS6KL1, RYBP, S100A4, SAMD12, SAMHD1, SAMSN1, SCFD1, SCN9A, SCRIB, SDC4, SDHAF4, SEC24A, SEL1L3, SEMA4D, SERPINA1, SERTAD2, SETBP1, SEZ6L2, SH2B3, SH2D5, SH3KBP1, SHH, SIX5, SKP2, SLC1A4, SLC20A1, SLC22A3, SLC2A10, SLC2A3, SLC33A2, SLC35D2, SLC39A14, SLC40A1, SLC41A2, SLC4A4, SLC9A7, SLCO4A1, SLFN13, SLIT2, SMAD3, SOCS7, SORCS3, SORL1, SOWAHC, SPANXB1, SPNS2, SPRY4, SPTBN5, SPTLC2, SPTLC3, SRGN, SRP14, ST3GAL6, ST8SIA4, STK26, STX1A, SYCP2, SYNJ2BP, SYPL1, SYT2, TBC1D5, TENT5C, TET2, TET3, TGFA, TGFBR2, THBD, TIMP3, TIPARP, TLCD3A, TLL1, TLR3, TLR6, TMBIM6, TMC7, TMCC3, TMEM121, TMEM135, TMEM163, TMEM170B, TMEM200B, TMEM45A, TNFRSF11B, TNFRSF19, TNFRSF1B, TNFSF15, TNS4, TOGARAM2, TOP1, TOX2, TP63, TPBG, TRAF1, TRIB2, TRIQK, TRPV2, TSLIG3B, TTN, TULP3, UBE2B, UBE2K, USP12, USP43, VPS25, VPS26A, WASF3, WNT3, WNT5B, WNT9A, WTIP, WWP1, WWTR1, XIRP2, YIPF2, ZBTB47, ZCCHC2, ZCWPW1, ZEB2, ZFP30, ZFP62, ZNF264, ZNF320, ZNF329, ZNF347, ZNF415, ZNF426, ZNF431, ZNF486, ZNF492, ZNF525, ZNF554, ZNF582, ZNF616, ZNF626, ZNF665, ZNF681, ZNF697, ZNF699, ZNF704, ZNF717, ZNF737, ZNF829, ZNF879, ZNF98, ZSCAN18
Column: 12964_2018_253_MOESM2_ESM.xlsx-MDA-MB-231-gene_name
Caption: to explore gene expression changes after PPFIA1 knockdown. The metastatic breast cancer cell line MDA-MB-**2**  Table S1. Overview of gene expression changes in MDA-MB-231 breast cancer and UT-SCC-42A/B HNSCC cell lines after liprin-α1 knockdown using three different constructs targeting PPFIA1. (XLSX 692 kb)

Genes (1444): AARS1, ABCB9, ABCE1, ABHD15, ABHD17C, ABLIM1, ABTB2, ACACB, ACADL, ACBD7, ACO1, ACOT1, ACOT2, ACSM3, ACTG1, ACTR1B, ACTR2, ADAM10, ADAM22, ADAM9, ADAMTSL3, ADAMTSL4, ADARB1, ADARB2, ADD3, ADGRA2, ADGRA3, ADGRE2, ADGRG1, ADGRG6, ADK, ADM2, ADRA2C, ADTRP, AEBP1, AFAP1L1, AFAP1L2, AHNAK, AHNAK2, AIDA, AJAP1, AK5, AKAP19, AKAP6, AKAP7, ALDH16A1, ALDH1L2, ALOX5AP, ALPP, AMIGO1, AMN, AMN1, AMOTL1, AMPD3, AMZ1, ANK3, ANKIB1, ANKRD22, ANKRD9, ANO10, ANTXR2, ANXA2, ANXA3, ANXA8, ANXA8L1, AOC1, AP1M1, AP2B1, AP5B1, APLP2, APMAP, APOBEC3B, APOBEC3C, APOBR, APOL3, APP, AQP3, ARAP1, AREG, ARF1, ARFGEF1, ARFGEF3, ARHGAP22, ARHGAP23, ARHGAP25, ARHGAP31, ARHGAP32, ARHGAP4, ARHGAP44, ARHGDIA, ARHGEF3, ARHGEF5, ARID3B, ARL10, ARL4C, ARL6IP5, ARPC1A, ARPC3, ARTN, ASAP1, ASAP2, ASAP3, ASB2, ASB9, ASCL2, ASGR1, ASPSCR1, ASXL2, ATL2, ATP13A3, ATP1A1, ATP1B1, ATP2A2, ATP2B1, ATP6V0E2, ATP6V1B1, AXL, B3GNT5, B4GALT1, B4GALT2, BACE2, BAG3, BAG6, BARX2, BCL9L, BCORL1, BCR, BDKRB2, BEGAIN, BHLHE40, BIN1, BLID, BMAL2, BMP1, BMP2K, BMP4, BRD4, BTBD7, BTN3A1, BTRC, C11orf71, C19orf25, C1orf115, C1orf116, C1orf74, C2CD4A, C3orf52, C4B, C6orf120, C8orf48, C8orf58, CAB39, CACNA2D1, CACNA2D3, CADM4, CALB2, CALML6, CAMK2N1, CAP1, CAPN2, CAPN5, CAPRIN2, CAPZA1, CARD10, CARS1, CASP10, CASZ1, CATSPER1, CAV1, CAV2, CC2D1B, CCDC120, CCDC25, CCDC85A, CCDC88A, CCDC90B, CCL20, CCL28, CCND2, CCNI, CCNYL1, CD109, CD22, CD274, CD2AP, CD38, CD44, CD46, CD59, CD74, CD82, CDC42, CDC42EP2, CDC50A, CDCA2, CDCP1, CDH5, CDK14, CDK6, CDKL2, CDR2L, CDT1, CDYL, CEL, CELSR1, CEMIP, CENPN, CEP170, CFAP251, CFAP299, CFAP57, CFAP69, CFL2, CHAC1, CHADL, CHD5, CHD7, CHID1, CHN2, CHPF2, CHRAC1, CHST11, CHST14, CHST15, CIMAP1B, CITED2, CKAP2L, CLCC1, CLCN7, CLDN12, CLDN3, CLDN4, CLEC18A, CLEC7A, CLIP4, CLN3, CLN5, CLSTN1, CLTC, CMIP, CMPK2, CNNM1, CNNM3, CNOT3, CNRIP1, COG5, COL17A1, COL4A3, COL4A6, COL6A1, COL6A2, COL7A1, COL8A1, COL9A2, COLGALT1, COLGALT2, COPS6, COPS7B, CORO1C, CORO7, COX7C, CPEB4, CPNE3, CRACR2B, CREB1, CREB3L2, CREBL2, CRKL, CSF2, CSMD2, CSMD3, CSNK1E, CSTA, CSTB, CTC1, CTNNAL1, CTNNBIP1, CTNND1, CTSS, CTXN1, CXCL10, CXCL2, CXCL3, CXCL8, CYB5R1, CYBRD1, CYFIP1, CYP24A1, CYP27B1, CYP4F11, CYTH4, CYYR1, DAPP1, DCAF6, DCBLD2, DCLK1, DCLK2, DCTN3, DDIT4, DDX47, DEAF1, DECR2, DENND2A, DENND6A, DEPP1, DESI1, DGAT2, DGKA, DHCR24, DHODH, DHRS11, DHX58, DIAPH1, DIRAS3, DIXDC1, DLG1, DMRTA1, DNAAF1, DNAH2, DNAH7, DNAJC5, DNASE1L2, DNM3, DNMT3A, DNPEP, DOCK3, DOCK4, DPH1, DPY30, DQX1, DRAP1, DRC3, DRC8, DSC2, DSC3, DSCAM, DSE, DSG2, DSG3, DST, DTX2, DUS4L, DUSP11, DUSP28, DUSP4, DUSP5, DUSP6, DUSP7, DUSP8, DYRK3, ECI1, ECM1, EDEM1, EEIG1, EFNB1, EFNB2, EFS, EHBP1L1, EHD2, EHF, EID2, EIF3E, EIF3H, EIF4EBP2, EIF4G1, EIF4H, EIF5A2, EIF5B, ELK3, ELOA, ELOVL7, EMC1, EN1, ENDOG, ENO3, ENTPD3, ENTPD4, ENTREP1, EOGT, EPB41L4B, EPHA1, EPHA10, EPHA5, EPHB2, EPHX4, EPOP, ERBB4, ERG, ERN1, ERO1A, ERRFI1, ERV3-1, ESD, ESRRG, ESYT1, ETNK2, ETS1, ETV4, ETV7, EVI5, EXOSC6, EXTL3, F11R, F2R, F3, FAHD1, FAM120B, FAM135B, FAM167A, FAM168A, FAM186B, FAM199X, FAM222B, FAM234B, FAM3C, FAM53A, FANCF, FBLN7, FBN2, FBXL14, FBXO2, FBXO32, FBXO6, FCHO2, FCHSD2, FCMR, FEM1A, FERMT1, FEZ1, FGD6, FGF2, FGFR1, FIBCD1, FIS1, FKBP1A, FKBP5, FKBP9, FLG, FLNA, FLNB, FLOT1, FMN1, FMNL3, FOLR1, FOSL1, FOXI3, FOXL2, FOXL2NB, FRAT1, FREM2, FRMD4A, FRYL, FSCN1, FSCN2, FST, FTCDNL1, FTL, FXR1, FXYD5, FYB1, FZD1, FZD10, FZD4, FZD8, G3BP1, G3BP2, GAB1, GAB2, GABARAPL1, GABRQ, GAD1, GANAB, GAS2L1, GATA2, GATD1, GBP5, GBP6, GCA, GCH1, GCHFR, GCNT4, GDF15, GDNF, GEMIN4, GFPT1, GFPT2, GGT1, GGT6, GID4, GJA3, GJB3, GKAP1, GLB1L2, GLCE, GLIPR1, GLP2R, GLS, GLS2, GLUL, GLYATL2, GM2A, GNA11, GNA12, GNA14, GNA15, GNB1, GNG5, GNPTAB, GPAT3, GPER1, GPN1, GPR176, GPR19, GPR27, GPR39, GPR63, GPSM3, GPT2, GPX7, GRAMD2A, GRIN2A, GSDMA, GSDME, GSTM3, GULP1, H2AC15, H2AC25, H2AJ, H2BC15, H4C16, HAS2, HBEGF, HCN3, HEATR5B, HECW2, HEPHL1, HERC3, HERC5, HERC6, HES4, HEXD, HIC2, HINT2, HIPK2, HK1, HK2, HLA-DQB1, HMGA1, HMGA2, HMGXB4, HNRNPA0, HOOK3, HOXA11, HOXC11, HOXC12, HRK, HS3ST1, HSD11B2, HSD17B2, HSPA5, HTR7, ICA1L, IDS, IER3, IFFO1, IFI35, IFI6, IFIH1, IFIT1, IFIT3, IFNAR1, IFNGR1, IFNGR2, IGF2, IGF2BP2, IGF2R, IGFL1, IKBIP, IKBKE, IL11, IL12A, IL1A, IL1B, IL1R2, IL1RN, IL23A, IL31RA, IL33R, IL4R, IL6R, IL6ST, ILK, INF2, ING5, INPP5A, INPP5D, INPP5K, INSR, INTS6, IQCE, IQSEC1, IRAK2, IRS2, ISG15, ISM1, ITGA2, ITGA3, ITGA4, ITGA5, ITGA6, ITGAM, ITGB1, ITGB4, ITM2B, ITPKA, ITPR3, ITPRIP, ITPRIPL2, JDP2, JPH2, KBTBD8, KCND3, KCNMA1, KCNN4, KDELR1, KDM1B, KDM3A, KDM7A, KHDC1L, KIAA0319, KIAA1549L, KIAA1614, KIAA1958, KIF13B, KIF2A, KIF7, KIFAP3, KIRREL3, KIZ, KLF3, KLF6, KLHL2, KLHL4, KLK7, KMT2D, KPNA1, KPNA7, KRT81, KRT86, KSR2, KYNU, LAD1, LAMA3, LAMB3, LAMC1, LAMC2, LAMP2, LAMP3, LAP3, LARGE2, LASP1, LBH, LCK, LCN12, LGALS9, LGR5, LHX1, LIMK1, LIPA, LLGL2, LMAN1, LMBR1L, LMBRD1, LOXL1, LOXL2, LRIG1, LRP1, LRP10, LRP3, LRRC37A3, LRRC7, LRRC75A, LRRC75B, LRRC8C, LSR, LTA4H, LY6G5C, LYN, LYSMD4, MAFA, MAGED2, MAGIX, MAL, MAN2A1, MAN2A2, MAOA, MAP2K1, MAP2K3, MAP4K4, MAP7D1, MAP7D3, MAPKBP1, MARK3, MARVELD3, MAST1, MAST4, MATK, MATN3, MBD2, MBOAT1, MBOAT2, MBP, MCFD2, MCRIP2, MDC1, MED12, MED15, MERTK, MET, METAP1, MEX3D, MFNG, MICAL2, MICAL3, MICALL1, MICB, MIDEAS, MINDY2, MKX, MLX, MLXIP, MLXIPL, MMD, MMP1, MMP12, MMP24, MMS19, MN1, MOB1B, MOK, MORF4L1, MOSMO, MOSPD1, MPRIP, MPZL1, MPZL2, MPZL3, MRAS, MREG, MROH8, MRPS6, MRTFA, MSN, MSRB3, MT-CO1, MT-CO2, MT-CYB, MT-ND2, MT-ND3, MT-ND4, MT-ND4L, MT-ND5, MT2A, MTARC2, MTHFD2L, MTPN, MTSS1, MTURN, MVB12B, MX1, MX2, MXD1, MXRA7, MYC, MYD88, MYH10, MYH14, MYH15, MYH9, MYLIP, MYLK, MYO10, MYO18A, MYO1B, MYO5C, MYORG, N4BP3, NAALADL2, NAB2, NABP1, NADK2, NADSYN1, NAGS, NAP1L1, NAP1L4, NAV3, NCBP2AS2, NCCRP1, NCEH1, NCOA3, NCSTN, NDFIP1, NDST1, NDUFS7, NECAB1, NECTIN1, NEDD4, NEDD4L, NEIL1, NEIL2, NES, NET1, NEURL1, NEURL2, NF1, NFATC4, NFIA, NFKB2, NFKBIA, NFKBIE, NGFR, NHS, NHSL2, NIN, NINL, NKX2-5, NLRP3, NMI, NOG, NOL4L, NOXA1, NPEPPS, NPR3, NR4A3, NRAS, NRCAM, NRG2, NRIP1, NRN1, NRXN3, NSUN7, NT5C3A, NT5DC2, NT5M, NUAK2, NUDT16, NUDT4, NUP50, NWD1, NXPE3, NYNRIN, OAS1, OAS2, OAZ2, OCIAD2, ODAD2, OGDHL, OLFML2A, OLFML2B, OLFML3, OPLAH, ORMDL2, OSBPL6, OSBPL8, OST4, OTUB1, OTUB2, OXCT1, P2RX5, P2RY2, P2RY6, PABPC1, PACS1, PAG1, PAICS, PAK3, PALM3, PANX1, PAQR5, PARD3B, PARD6A, PARD6G, PARP10, PARP14, PBDC1, PBX2, PBX4, PC, PCBP1, PCDHB7, PCDHB8, PCDHGA1, PCDHGC3, PCGF2, PCIF1, PCK2, PCLO, PCSK6, PCYOX1, PDE1A, PDE5A, PDE9A, PDF, PDGFB, PDIA3, PDIA4, PDIA5, PDZD8, PEDS1, PENK, PGF, PGM2, PGM5, PGP, PGRMC2, PHEX, PHKA2, PHLDA1, PHLDA2, PHLDB2, PIGQ, PIGT, PIP4P2, PITPNB, PIWIL2, PKM, PKNOX1, PLAAT4, PLAG1, PLAGL2, PLAU, PLAUR, PLCD4, PLCH2, PLEC, PLEK2, PLEKHA5, PLEKHG5, PLEKHS1, PLK3, PLPP3, PLXNA1, PLXNA2, PMM1, PNPLA3, POFUT4, POLN, POLR1D, POLR2A, POLR2J, POPDC3, PORCN, POU2F2, PPARA, PPAT, PPFIA1, PPM1H, PPM1J, PPM1L, PPP1R13B, PPP2R2A, PPP3CA, PPP3R1, PPP4R1, PPP4R4, PPTC7, PRCP, PRDM1, PRDM5, PRKAR2A, PRKCI, PRNP, PROCR, PRPF8, PRR11, PRR14L, PRXL2A, PSKH1, PSMB10, PSMB8, PSMB9, PSMD2, PSTPIP2, PTGS1, PTK2, PTK2B, PTP4A1, PTPN12, PTPN14, PTPN23, PTPRE, PTPRF, PTPRH, PTPRM, PTPRN2, PTPRZ1, PUDP, PUM2, PXDN, PXK, PXN, PXYLP1, PYCR1, PYGO1, QSER1, RAB10, RAB11FIP3, RAB17, RAB22A, RAB38, RAB7A, RAC2, RAET1E, RALB, RALGPS1, RAP2B, RAPGEF3, RAPGEF4, RAPH1, RASA1, RASA3, RASGRP3, RASSF10, RASSF4, RBP1, RCAN2, RCC2, RCOR1, RDM1, REEP1, RELA, RELN, RELT, REPIN1, RGL1, RGS20, RGS7, RHBDL3, RHOB, RHOC, RHOD, RHPN1, RIMS4, RIN1, RINT1, RIPK1, RIPOR2, RIPOR3, RNASE7, RNF111, RNF128, RNF130, RNF166, RNF167, RNF2, ROBO3, RPA1, RPL23, RPL4, RPP25, RPS16, RPS17, RPS3A, RPS4X, RPS6KA3, RPS6KA4, RPS6KL1, RPUSD1, RRM2, RSAD1, RSAD2, RSL24D1, RTP4, RUMY1, RUNX2, RYBP, S100A10, S100A11, S100A16, S100A6, S100A7, S100A9, S1PR2, SACK1A, SAMD12, SAMD15, SAPCD2, SARDH, SBK1, SBK3, SCARF1, SCCPDH, SCEL, SCFD1, SCN3A, SCN5A, SCN8A, SDC1, SDC2, SDC4, SDCBP, SEC14L2, SEC23A, SEC24B, SEC31A, SECTM1, SEMA3A, SEMA3C, SEMA4A, SEMA4B, SEPTIN9, SERPINA1, SERPINB3, SERPINB4, SERPINB5, SERPINB7, SERPINB8, SERPINE1, SERTAD2, SERTAD4, SF3A1, SGMS2, SGTB, SH3BGRL2, SH3BGRL3, SH3BP1, SH3BP4, SH3KBP1, SH3PXD2A, SH3RF1, SH3TC1, SHC1, SHFL, SHISA9, SHROOM1, SIM1, SIN3A, SIRT6, SKA2, SLC12A7, SLC19A3, SLC20A1, SLC25A29, SLC25A37, SLC2A1, SLC2A11, SLC2A13, SLC2A3, SLC2A8, SLC2A9, SLC30A4-AS1, SLC37A2, SLC39A4, SLC4A7, SLC4A8, SLC5A3, SLC7A2, SLC9A1, SLC9A7, SLIT2, SLITRK6, SLK, SMAD3, SMCO4, SMIM3, SMKR1, SMS, SMTN, SMURF1, SMYD3, SNAI2, SNED1, SNX3, SOD2, SORL1, SOWAHB, SOWAHD, SOX15, SOX7, SOX9, SP110, SP3, SP5, SPATA25, SPATA6, SPEF1, SPIDR, SPINK6, SPIRE2, SPPL2B, SPRED3, SPRY4, SPSB3, SPTBN1, SQOR, SRC, SRP54, SRP72, SRPK2, SRPX2, SRRM2, SSBP3, SSH1, ST3GAL1, ST3GAL4, ST3GAL5, ST6GAL2, ST8SIA4, STAT1, STAT2, STEAP1, STK32B, STK39, STK4, STMP1, STOM, STX1A, STX6, SVOPL, SYBU, SYCE1L, SYCP2, SYNM, SYNPO, SYNPO2, SYPL1, SYT12, SYT16, SYT7, SYTL2, TAB2, TAB3, TAF1B, TAF5L, TAF6, TAFA3, TAGLN2, TAGLN3, TAS2R13, TBC1D14, TBC1D8, TBCE, TCF20, TEAD2, TENM2, TFAP2A, TFDP2, TGFA, TGFB1, TGFBI, TGIF2, TGM2, TGOLN2, TH, THAP1, THBD, THEM6, THSD7A, TIA1, TIMM29, TIPARP, TJP1, TLE2, TLL2, TLR6, TM2D2, TMCC3, TMEM125, TMEM129, TMEM131, TMEM132A, TMEM140, TMEM154, TMEM156, TMEM164, TMEM178B, TMEM179, TMEM184B, TMEM198, TMEM238, TMEM245, TMEM25, TMEM255A, TMEM256, TMEM40, TMEM71, TMPRSS11E, TMPRSS2, TMPRSS4, TMSB10, TMSB4X, TMT1A, TMTC1, TNC, TNFAIP3, TNFAIP8, TNFRSF10A, TNFRSF10B, TNFRSF10D, TNFRSF11A, TNFSF15, TNIP1, TNS4, TOLLIP, TPCN1, TPGS1, TPM4, TPP1, TPT1, TRABD2A, TRAM2, TRANK1, TRAPPC6A, TRHDE, TRIB2, TRIM14, TRIM17, TRIM22, TRIM26, TRIM6, TRIM65, TRIML2, TRMT9B, TRPM6, TRPV3, TSC22D4, TSEN54, TSPAN1, TSPAN12, TSPAN33, TSPAN6, TST, TTYH3, TUBA1A, TUBB6, TUBG1, TWIST1, TXN2, UBA6, UBAP2, UBE2D3, UBE2E2, UBE2K, UBE2L6, UBE2O, UBE2R2, UBE2Z, UBE3C, UBR1, UGT3A2, ULK2, UNC93B1, UPP1, UQCRB, USB1, USO1, USP18, USP28, USP9X, UTP3, VANGL2, VAPB, VASH1, VAT1, VAV1, VCL, VCPIP1, VEGFA, VEGFB, VEGFC, VEPH1, VGLL1, VGLL3, VIM, VIRMA, VMP1, VNN1, VPS37B, VPS37D, VPS53, WASHC5, WDPCP, WDR27, WDR48, WDR97, WFDC3, WNT4, WNT5A, WNT7A, WSB2, XAF1, XK, YOD1, YWHAE, YWHAH, YWHAQ, YWHAZ, ZBED2, ZBTB10, ZBTB8A, ZC3H12A, ZC3H7B, ZDHHC23, ZDHHC4, ZFP36L2, ZFP57, ZIC2, ZIK1, ZMIZ1, ZNF117, ZNF132, ZNF185, ZNF235, ZNF253, ZNF273, ZNF281, ZNF300, ZNF320, ZNF347, ZNF385C, ZNF396, ZNF418, ZNF429, ZNF433, ZNF449, ZNF469, ZNF48, ZNF491, ZNF500, ZNF506, ZNF525, ZNF554, ZNF624, ZNF668, ZNF672, ZNF689, ZNF697, ZNF736, ZNF747, ZNF75A, ZNF768, ZSCAN21, ZXDC, ZYX
Column: 12964_2018_253_MOESM2_ESM.xlsx-UT-SCC-42A_and_UT-SCC-42B-gene_name

Genes (1428): AARS1, ABCB9, ABCE1, ABHD15, ABHD17C, ABLIM1, ABTB2, ACACB, ACADL, ACBD7, ACO1, ACOT1, ACOT2, ACSM3, ACTG1, ACTR1B, ACTR2, ADAM10, ADAM22, ADAM9, ADAMTSL3, ADAMTSL4, ADARB1, ADARB2, ADD3, ADGRA2, ADGRA3, ADGRE2, ADGRG1, ADGRG6, ADK, ADM2, ADRA2C, ADTRP, AEBP1, AFAP1L1, AFAP1L2, AHNAK, AHNAK2, AIDA, AJAP1, AK5, AKAP19, AKAP6, AKAP7, ALDH16A1, ALDH1L2, ALOX5AP, ALPP, AMIGO1, AMN, AMN1, AMOTL1, AMPD3, AMZ1, ANK3, ANKIB1, ANKRD22, ANKRD9, ANO10, ANTXR2, ANXA2, ANXA3, ANXA8, ANXA8L1, AOC1, AP1M1, AP2B1, AP5B1, APLP2, APMAP, APOBEC3B, APOBEC3C, APOBR, APOL3, APP, AQP3, ARAP1, AREG, ARF1, ARFGEF1, ARFGEF3, ARHGAP22, ARHGAP23, ARHGAP25, ARHGAP31, ARHGAP32, ARHGAP4, ARHGAP44, ARHGDIA, ARHGEF3, ARHGEF5, ARID3B, ARL10, ARL4C, ARL6IP5, ARPC1A, ARPC3, ARTN, ASAP1, ASAP2, ASAP3, ASB2, ASB9, ASCL2, ASGR1, ASPSCR1, ASXL2, ATL2, ATP13A3, ATP1A1, ATP1B1, ATP2A2, ATP2B1, ATP6V0E2, ATP6V1B1, AXL, B3GNT5, B4GALT1, B4GALT2, BACE2, BAG3, BAG6, BARX2, BCL9L, BCORL1, BCR, BDKRB2, BEGAIN, BIN1, BLID, BMAL2, BMP1, BMP2K, BMP4, BRD4, BTBD7, BTN3A1, BTRC, C11orf71, C17orf113, C19orf25, C1orf115, C1orf116, C1orf74, C2CD4A, C3orf52, C4B, C6orf120, C8orf48, C8orf58, CAB39, CACNA2D1, CACNA2D3, CADM4, CALB2, CALML6, CAMK2N1, CAP1, CAPN2, CAPN5, CAPRIN2, CAPZA1, CARD10, CARS1, CASP10, CASZ1, CATSPER1, CAV1, CAV2, CC2D1B, CCDC120, CCDC25, CCDC85A, CCDC88A, CCDC90B, CCL20, CCL28, CCND2, CCNI, CCNYL1, CD109, CD22, CD274, CD2AP, CD38, CD44, CD46, CD59, CD74, CD82, CDC42, CDC42EP2, CDC50A, CDCA2, CDCP1, CDH5, CDK14, CDK6, CDKL2, CDR2L, CDT1, CDYL, CEL, CELSR1, CEMIP, CENPN, CEP170, CFAP251, CFAP299, CFAP57, CFAP69, CFL2, CHAC1, CHADL, CHD5, CHD7, CHID1, CHPF2, CHRAC1, CHST11, CHST14, CHST15, CIMAP1B, CITED2, CKAP2L, CLCC1, CLCN7, CLDN12, CLDN3, CLDN4, CLEC18A, CLEC7A, CLIP4, CLN3, CLN5, CLSTN1, CLTC, CMIP, CMPK2, CNNM1, CNNM3, CNOT3, CNRIP1, COG5, COL17A1, COL4A3, COL4A6, COL6A1, COL6A2, COL7A1, COL8A1, COL9A2, COLGALT1, COLGALT2, COPS6, COPS7B, CORO1C, CORO7, COX7C, CPEB4, CPNE3, CRACR2B, CREB1, CREB3L2, CREBL2, CRKL, CRYBG1, CSF2, CSMD2, CSMD3, CSNK1E, CSTA, CSTB, CTC1, CTNNAL1, CTNNBIP1, CTNND1, CTSS, CTXN1, CXCL10, CXCL2, CXCL3, CXCL8, CYB5R1, CYBRD1, CYFIP1, CYP24A1, CYP27B1, CYP4F11, CYTH4, CYYR1, DAPP1, DCAF6, DCBLD2, DCLK1, DCLK2, DCTN3, DDIT4, DDX47, DEAF1, DECR2, DENND2A, DENND6A, DEPP1, DESI1, DGAT2, DGKA, DHCR24, DHODH, DHRS11, DHX58, DIAPH1, DIRAS3, DIXDC1, DLG1, DMRTA1, DNAAF1, DNAH2, DNAH7, DNAJC5, DNASE1L2, DNM3, DNMT3A, DNPEP, DOCK3, DOCK4, DPH1, DPY30, DQX1, DRAP1, DRC3, DRC8, DSC2, DSC3, DSCAM, DSE, DSG2, DSG3, DST, DTX2, DUS4L, DUSP11, DUSP28, DUSP4, DUSP5, DUSP6, DUSP7, DUSP8, DYRK3, ECI1, ECM1, EDEM1, EEIG1, EFNB1, EFNB2, EFS, EHBP1L1, EHD2, EHF, EID2, EIF3E, EIF3H, EIF4EBP2, EIF4G1, EIF4H, EIF5A2, EIF5B, ELK3, ELOA, ELOVL7, EMC1, EN1, ENDOG, ENO3, ENTPD3, ENTPD4, ENTREP1, EOGT, EPB41L4B, EPHA1, EPHA10, EPHA5, EPHB2, EPHX4, EPOP, ERBB4, ERG, ERN1, ERO1A, ERRFI1, ERV3-1, ESD, ESRRG, ESYT1, ETNK2, ETS1, ETV4, ETV7, EVI5, EXOSC6, EXTL3, F11R, F2R, F3, FAHD1, FAM120B, FAM135B, FAM167A, FAM168A, FAM186B, FAM199X, FAM222B, FAM234B, FAM3C, FAM53A, FANCF, FBLN7, FBN2, FBXL14, FBXO2, FBXO32, FBXO6, FCHO2, FCHSD2, FCMR, FEM1A, FERMT1, FEZ1, FGD6, FGF2, FGFR1, FIBCD1, FIS1, FKBP1A, FKBP5, FKBP9, FLG, FLNA, FLNB, FLOT1, FMN1, FMNL3, FOLR1, FOSL1, FOXI3, FOXL2, FOXL2NB, FRAT1, FREM2, FRMD4A, FRYL, FSCN1, FSCN2, FST, FTCDNL1, FTL, FXR1, FXYD5, FYB1, FZD1, FZD10, FZD4, FZD8, G3BP1, G3BP2, GAB1, GAB2, GABARAPL1, GABRQ, GAD1, GANAB, GAS2L1, GATA2, GATD1, GBP5, GBP6, GCA, GCH1, GCHFR, GDF15, GDNF, GEMIN4, GFPT1, GFPT2, GGT1, GGT6, GID4, GJA3, GJB3, GKAP1, GLB1L2, GLCE, GLIPR1, GLP2R, GLS, GLS2, GLUL, GLYATL2, GM2A, GNA11, GNA12, GNA14, GNA15, GNB1, GNG5, GNPTAB, GPAT3, GPER1, GPN1, GPR176, GPR19, GPR27, GPR39, GPR63, GPSM3, GPT2, GPX7, GRAMD2A, GRIN2A, GSDMA, GSDME, GSTM3, GULP1, H2AC15, H2AC25, H2AJ, H2BC15, H4C16, HAS2, HBEGF, HCN3, HEATR5B, HECW2, HEPHL1, HERC3, HERC5, HERC6, HES4, HEXD, HIC2, HINT2, HIPK2, HK1, HK2, HLA-DQB1, HMGA1, HMGA2, HMGXB4, HNRNPA0, HOOK3, HOXA11, HOXC11, HOXC12, HRK, HS3ST1, HSD11B2, HSD17B2, HSPA5, HTR7, ICA1L, IDS, IER3, IFFO1, IFI35, IFI6, IFIH1, IFIT1, IFIT3, IFNAR1, IFNGR1, IFNGR2, IGF2, IGF2BP2, IGF2R, IGFL1, IKBIP, IKBKE, IL11, IL12A, IL1A, IL1B, IL1R2, IL1RN, IL23A, IL31RA, IL33R, IL4R, IL6R, IL6ST, ILK, INF2, ING5, INPP5A, INPP5D, INPP5K, INSR, INTS6, IQCE, IQSEC1, IRAK2, IRS2, ISG15, ISM1, ITGA2, ITGA3, ITGA4, ITGA5, ITGA6, ITGAM, ITGB1, ITGB4, ITM2B, ITPKA, ITPR3, ITPRIP, ITPRIPL2, JDP2, JPH2, KBTBD8, KCND3, KCNMA1, KCNN4, KDELR1, KDM1B, KDM3A, KDM7A, KHDC1L, KIAA0319, KIAA1549L, KIAA1614, KIAA1958, KIF13B, KIF2A, KIF7, KIFAP3, KIRREL3, KIZ, KLF3, KLF6, KLHL2, KLHL4, KLK7, KMT2D, KPNA1, KPNA7, KRT81, KRT86, KSR2, KYNU, LAD1, LAMA3, LAMB3, LAMC1, LAMC2, LAMP2, LAMP3, LAP3, LARGE2, LASP1, LBH, LCK, LCN12, LGALS9, LGR5, LHX1, LIMK1, LIPA, LLGL2, LMAN1, LMBR1L, LMBRD1, LOXL1, LOXL2, LRIG1, LRP1, LRP10, LRP3, LRRC37A3, LRRC7, LRRC75A, LRRC75B, LRRC8C, LSR, LTA4H, LY6G5C, LYN, LYSMD4, MAFA, MAGED2, MAGIX, MAL, MAN2A1, MAN2A2, MAOA, MAP2K1, MAP2K3, MAP4K4, MAP7D1, MAP7D3, MAPKBP1, MARK3, MARVELD3, MAST1, MAST4, MATK, MATN3, MBD2, MBOAT1, MBOAT2, MBP, MCFD2, MCRIP2, MDC1, MED12, MED15, MERTK, MET, METAP1, MEX3D, MFNG, MICAL2, MICAL3, MICALL1, MICB, MIDEAS, MINDY2, MKX, MLX, MLXIP, MLXIPL, MMD, MMP1, MMP12, MMP24, MMS19, MN1, MOB1B, MOK, MORF4L1, MOSMO, MOSPD1, MPRIP, MPZL1, MPZL2, MPZL3, MRAS, MREG, MROH8, MRPS6, MRTFA, MSN, MSRB3, MT2A, MTARC2, MTHFD2L, MTPN, MTSS1, MTURN, MVB12B, MX1, MX2, MXD1, MXRA7, MYC, MYD88, MYH10, MYH14, MYH15, MYH9, MYLIP, MYLK, MYO10, MYO1B, MYO5C, MYORG, N4BP3, NAALADL2, NAB2, NABP1, NADK2, NADSYN1, NAGS, NAP1L1, NAP1L4, NAV3, NCBP2AS2, NCCRP1, NCEH1, NCOA3, NCSTN, NDFIP1, NDST1, NDUFS7, NECAB1, NECTIN1, NEDD4, NEDD4L, NEIL1, NEIL2, NES, NET1, NEURL1, NEURL2, NF1, NFATC4, NFIA, NFKB2, NFKBIA, NFKBIE, NGFR, NHS, NHSL2, NIN, NINL, NKX2-5, NLRP3, NMI, NOG, NOL4L, NOXA1, NPEPPS, NPR3, NR4A3, NRAS, NRCAM, NRG2, NRIP1, NRN1, NRXN3, NSUN7, NT5C3A, NT5DC2, NT5M, NUAK2, NUDT16, NUDT4, NUP50, NWD1, NXPE3, NYNRIN, OAS1, OAS2, OAZ2, OCIAD2, ODAD2, OGDHL, OLFML2A, OLFML2B, OLFML3, OPLAH, ORMDL2, OSBPL6, OSBPL8, OST4, OTUB1, OTUB2, OXCT1, P2RX5, P2RY2, P2RY6, PABPC1, PACS1, PAG1, PAICS, PAK3, PALM3, PANX1, PAQR5, PARD3B, PARD6A, PARD6G, PARP10, PARP14, PBDC1, PBX2, PBX4, PC, PCBP1, PCDHB7, PCDHB8, PCDHGA1, PCDHGC3, PCGF2, PCIF1, PCK2, PCLO, PCSK6, PCYOX1, PDE1A, PDE5A, PDE9A, PDF, PDGFB, PDIA3, PDIA4, PDIA5, PDZD8, PEDS1, PENK, PGF, PGM2, PGM5, PGP, PGRMC2, PHEX, PHKA2, PHLDA1, PHLDA2, PHLDB2, PIGQ, PIGT, PIP4P2, PITPNB, PIWIL2, PKM, PKNOX1, PLAAT4, PLAG1, PLAGL2, PLAU, PLAUR, PLCD4, PLCH2, PLEC, PLEK2, PLEKHA5, PLEKHG5, PLEKHS1, PLK3, PLPP3, PLXNA1, PLXNA2, PMM1, PNPLA3, POFUT4, POLN, POLR1D, POLR2A, POLR2J, POPDC3, PORCN, POU2F2, PPARA, PPAT, PPFIA1, PPM1H, PPM1J, PPM1L, PPP1R13B, PPP2R2A, PPP3CA, PPP3R1, PPP4R1, PPP4R4, PPTC7, PRCP, PRDM1, PRDM5, PRKAR2A, PRKCI, PRNP, PROCR, PRPF8, PRR11, PRR14L, PRXL2A, PSKH1, PSMB10, PSMB8, PSMB9, PSMD2, PSTPIP2, PTGS1, PTK2, PTK2B, PTP4A1, PTPN12, PTPN14, PTPN23, PTPRE, PTPRF, PTPRH, PTPRM, PTPRN2, PTPRZ1, PUDP, PUM2, PXDN, PXK, PXN, PXYLP1, PYCR1, PYGO1, QSER1, RAB10, RAB11FIP3, RAB17, RAB22A, RAB38, RAB7A, RAC2, RAET1E, RALB, RALGPS1, RAP2B, RAPGEF3, RAPGEF4, RAPH1, RASA1, RASA3, RASGRP3, RASSF10, RASSF4, RBP1, RCAN2, RCC2, RCOR1, RDM1, REEP1, RELA, RELN, RELT, REPIN1, RGL1, RGS20, RGS7, RHBDL3, RHOB, RHOC, RHOD, RHPN1, RIMS4, RIN1, RINT1, RIPK1, RIPOR2, RIPOR3, RNASE7, RNF111, RNF128, RNF130, RNF166, RNF167, RNF2, ROBO3, RPA1, RPL23, RPL4, RPP25, RPS16, RPS17, RPS3A, RPS4X, RPS6KA3, RPS6KA4, RPS6KL1, RPUSD1, RSAD1, RSAD2, RSL24D1, RTP4, RUMY1, RUNX2, RYBP, S100A10, S100A11, S100A16, S100A6, S100A7, S100A9, S1PR2, SACK1A, SAMD12, SAMD15, SAPCD2, SARDH, SBK1, SBK3, SCARF1, SCCPDH, SCEL, SCFD1, SCN3A, SCN5A, SCN8A, SDC1, SDC2, SDC4, SDCBP, SEC14L2, SEC23A, SEC24B, SEC31A, SECTM1, SEMA3A, SEMA3C, SEMA4A, SEMA4B, SEPTIN9, SERPINA1, SERPINB3, SERPINB4, SERPINB5, SERPINB7, SERPINB8, SERPINE1, SERTAD2, SERTAD4, SF3A1, SGMS2, SGTB, SH3BGRL2, SH3BGRL3, SH3BP1, SH3BP4, SH3KBP1, SH3PXD2A, SH3RF1, SH3TC1, SHC1, SHFL, SHISA9, SHROOM1, SIM1, SIN3A, SIRT6, SKA2, SLC12A7, SLC19A3, SLC20A1, SLC25A29, SLC25A37, SLC2A1, SLC2A11, SLC2A13, SLC2A3, SLC2A8, SLC2A9, SLC37A2, SLC39A4, SLC4A7, SLC4A8, SLC5A3, SLC7A2, SLC9A1, SLC9A7, SLIT2, SLITRK6, SLK, SMAD3, SMCO4, SMIM3, SMKR1, SMS, SMTN, SMURF1, SMYD3, SNAI2, SNED1, SNX3, SORL1, SOWAHB, SOWAHD, SOX15, SOX7, SOX9, SP110, SP3, SP5, SPATA25, SPATA6, SPEF1, SPIDR, SPINK6, SPIRE2, SPPL2B, SPRED3, SPRY4, SPSB3, SPTBN1, SQOR, SRC, SRP54, SRP72, SRPK2, SRPX2, SRRM2, SSBP3, SSH1, ST3GAL1, ST3GAL4, ST3GAL5, ST6GAL2, ST8SIA4, STAT1, STAT2, STEAP1, STK32B, STK39, STK4, STMP1, STOM, STX1A, STX6, SVOPL, SYBU, SYCE1L, SYCP2, SYNM, SYNPO, SYNPO2, SYPL1, SYT12, SYT16, SYT7, SYTL2, TAB2, TAB3, TAF1B, TAF5L, TAF6, TAFA3, TAGLN2, TAGLN3, TAS2R13, TBC1D14, TBC1D8, TCF20, TEAD2, TENM2, TFAP2A, TFDP2, TGFA, TGFB1, TGFBI, TGIF2, TGM2, TGOLN2, TH, THAP1, THBD, THEM6, THSD7A, TIA1, TIMM29, TIPARP, TJP1, TLE2, TLL2, TLR6, TM2D2, TMCC3, TMEM125, TMEM129, TMEM131, TMEM132A, TMEM140, TMEM154, TMEM156, TMEM164, TMEM178B, TMEM179, TMEM184B, TMEM198, TMEM238, TMEM245, TMEM25, TMEM255A, TMEM256, TMEM40, TMEM71, TMPRSS11E, TMPRSS2, TMPRSS4, TMSB10, TMSB4X, TMT1A, TMTC1, TNC, TNFAIP3, TNFAIP8, TNFRSF10A, TNFRSF10B, TNFRSF10D, TNFRSF11A, TNFSF15, TNIP1, TNS4, TOLLIP, TPCN1, TPGS1, TPM4, TPP1, TPT1, TRABD2A, TRAM2, TRANK1, TRAPPC6A, TRHDE, TRIB2, TRIM14, TRIM17, TRIM22, TRIM26, TRIM6, TRIM65, TRIML2, TRMT9B, TRPM6, TRPV3, TSC22D4, TSEN54, TSPAN1, TSPAN12, TSPAN33, TSPAN6, TST, TTYH3, TUBA1A, TUBB6, TUBG1, TWIST1, TXN2, UBA6, UBAP2, UBE2D3, UBE2E2, UBE2K, UBE2L6, UBE2O, UBE2R2, UBE2Z, UBE3C, UBR1, UGT3A2, ULK2, UNC93B1, UPP1, UQCRB, USB1, USO1, USP18, USP28, USP9X, UTP3, VANGL2, VAPB, VASH1, VAT1, VAV1, VCL, VCPIP1, VEGFA, VEGFB, VEGFC, VEPH1, VGLL1, VGLL3, VIM, VIRMA, VMP1, VNN1, VPS37B, VPS37D, VPS53, WASHC5, WDPCP, WDR27, WDR48, WDR97, WFDC3, WNT4, WNT5A, WNT7A, WSB2, XAF1, XK, YOD1, YWHAE, YWHAH, YWHAQ, YWHAZ, ZBED2, ZBTB10, ZBTB8A, ZC3H12A, ZC3H7B, ZDHHC23, ZDHHC4, ZFP36L2, ZFP57, ZIC2, ZIK1, ZMIZ1, ZNF132, ZNF185, ZNF235, ZNF253, ZNF273, ZNF281, ZNF300, ZNF320, ZNF347, ZNF396, ZNF418, ZNF429, ZNF433, ZNF449, ZNF469, ZNF48, ZNF491, ZNF500, ZNF506, ZNF525, ZNF554, ZNF624, ZNF668, ZNF672, ZNF689, ZNF697, ZNF736, ZNF747, ZNF75A, ZNF768, ZSCAN21, ZXDC, ZYX
Column: 12964_2018_253_MOESM2_ESM.xlsx-UT-SCC-42A_and_UT-SCC-42B-ensembl_gene_id

Paper: PMC6045882
